Paper: PMC6429751
Gene lists read by software from the paper's tables and supplementary files (Rummagene). Names were converted to human gene symbols, whatever the organism studied; row order is not kept.

Column: 12885_2019_5479_MOESM7_ESM.xlsx-Sheet2-Unnamed_1
Caption: function of a human protein (the analyzed gene lists are shown in Additional file **7**)  Table S5. Post-FOLFOX unique gene mutations used for the GO analysis. List of selected gene mutations for the GO analysis. (XLSX 16 kb)
Genes (61): LRTM2 KIF1A CFAP65 HIVEP2 PCDH17 TBC1D12 ATG2A ZNF560 SLITRK3 PDE1C NLGN4X TDRD6 DEDD CAPN7 CDC20B RUNX1 AFF2 UBR5 DQX1 PTPRJ SLITRK6 MED12 CACTIN IQCH IGLON5 DOCK1 BCLAF1 JPH3 TBC1D9 PCDHA9 TENM4 CD177 IQSEC1 RXRB C1QB SH3RF3 ST6GAL2 TRPM7 SEMA5B CACNA1E TLR8 COL22A1 MROH9 MUC19 DOC2A H2AC21 NUSAP1 RASSF7 SLC8B1 CSPG4 RASD2 PDZD2 CDH9 TRPV5 TMEM132C AKAP3 MPEG1 DDI1 RICTOR AKT1 VPS13B

Column: 12885_2019_5479_MOESM5_ESM.xlsx-Sheet1-Unnamed_1
Caption: metastatic, and post-FOLFOX metastatic tumor samples in the individual cases was investigated. Additional file **5**  Table S3. Detailed information for all detected gene mutations. List of all gene mutations detected in our analysis. (XLSX 86 kb)
Genes (654): KATNAL2 HCK CNOT6 COL6A6 ATP1A3 OR2W1 SORBS1 RAI14 AKAP7 LMO7 COX8C DNAH1 NYAP1 UTP14C DSCAM RELT RXRB VPS13B TMEM132C PTX3 DSG1 IRX3 SLC2A8 FCER1A ADAMTS16 FAM86B2 ANKRD30A BTRC GPHB5 SRD5A2 RBBP8 ZNF836 INTS1 GPR149 SPATA21 MAL2 FIZ1 PTCHD4 ABLIM2 TEKT3 OLFM1 C1orf53 NOL4L ZNF675 BRCA2 PCDHA9 NTRK2 FLNA PCDH11X SNPH MAGI1 ECE1 SP2 IKBKB PTGDS GGPS1 ANTXR2 SERINC1 TMEM117 AFF3 AFG2B FOXD2 KRTAP5-4 GCNA NUTM2D FRMD7 NR0B1 CSPG4 RASGRF1 LHX1 DLGAP2 ECT2 UBTFL1 BCOR GUCY2C DBR1 SEZ6 FOCAD PDZD2 GPR179 TDRD6 PARD6A IQCH MZT2B C15orf61 CSTF2 ZKSCAN8 FGFR1OP2 TSHR ZNF71 KIF4A HACE1 CACNA1E ERICH3 TOPAZ1 YWHAB OR2W3 SH2D2A HLA-E LRFN2 SYT13 ADAMTS2 HAUS6 H2AC21 ANKLE1 NRXN3 GLDC PCDH9 IGLL1 OR1Q1 CSNK2A2 NOP58 KCNK2 REPS2 FAT2 PADI3 GFRA2 FGFR1 LMTK3 TENM4 SUCLA2 TULP4 LRTM3 RASD2 EMILIN1 NFASC TAS1R2 FOXF2 SLCO1B1 BPTF HEY2 PANX2 DDO CHD8 SEMA4F FERD3L SPEF2 CAPN15 MROH9 KRT10 KIF23 AADACL4 PCDHB6 PTPN22 ANKRD36 HIVEP2 KCNC2 SUPV3L1 RUNX1 KRTAP4-1 LRTM2 USH2A MGAM GLP2R CD177 SLC45A4 MAP2 SYNE1 PIF1 COMP SPAG16 GLI3 AHI1 SIMC1 FRG1 ITIH1 NRSN2 MTF2 MYO10 XPA PCDH17 FBXW7 BARHL2 ATG2B MYO18B CCDC178 ATAD3A KLF16 ASPM COL5A1 DNAH3 RBM27 ZNF595 ADCY2 RNF148 NR2F1 C5AR1 BLTP3A GAB2 KAT6A LRRC37B VNN1 AFF2 NUSAP1 ZNF93 NCOR2 TBC1D12 ASNS AHDC1 CACNA1D ITGA2 MUSK SLC39A14 LRP1B CHFR ANKRD33B VSTM5 NLRP8 SMG1 TMBIM6 RGS16 SH2D7 SLC9A4 NARF ALDH1A3 GTF3A SHANK3 SPECC1 FHL2 SCN10A DPP6 DDR2 SEMA3E TRA2A VCF2 DHH DQX1 ZNF835 STRA6 LINGO4 FGFBP2 TCHH SAMD14 GSDMD IER3 KIF1A C1QB LAMB4 AARD CLSTN3 PRKAG1 THSD7B WNK2 RRBP1 NCAN ACSF2 MAGEA4 TP53 LIN7B DKK3 MUC4 NPHS1 ANKRD24 SLC22A1 SSX7 SLC8B1 CEP350 CD209 TCF15 PSMA8 SORCS3 KIAA0825 RBM39 TENM2 NLGN1 SPATA13 BICRA MYH7 LMF2 SAC3D1 PARD3 DYRK1B PTPRN RAD51AP2 FOSB ZNF469 DDX50 TBC1D9 RTEL1 MTUS2 NFIA GABRR1 ZKSCAN7 JPH3 UBR5 TMEM132D CYSLTR1 OR2T12 AGGF1 ASXL2 HVCN1 DOCK1 CDK14 ATN1 ZNF804B POM121 GRIN3B TBXA2R NELFA ZNF574 MRAP2 RLIM FBXO17 SHANK1 ACAN VWA3B LRFN3 UTP4 GFI1B APC ZNF185 CDSN MICAL3 ADGRB1 EFCC1 DPPA2 DDX51 OR2T35 DOCK10 CSAD PRODH2 CHD2 TBC1D16 SLC9B1 CCDC34 ADAR NAF1 RANBP3 HDAC6 LEPR SLITRK3 ZNF341 PAX6 ZXDA SLC2A14 SLC39A7 GTSE1 CHTF8 FAT3 DNAH8 NYAP2 SMARCA4 NOL7 GABRG1 CEP164 WTAP OR4N2 KLK7 SACK1D LRCH2 ZNF716 SIK2 ABCA13 FAM9A SGO2 PCDHGA1 OR5D18 CNOT3 SEC63 PIKFYVE ADAMTS12 CFD FAM47E CRYBG2 ATP8A2 S1PR5 F13A1 SRSF1 DNAI1 VPS37B ATG2A MYT1L GPR37 MFSD6L OR4C3 PIK3CA KRT82 MUC21 RBM12B MAPK8IP1 PMEPA1 IGFN1 PRKG1 CAPN7 RASSF7 ABI3BP BEST2 HECW1 ZNF552 TMPRSS11F CFTR LRP2 POGLUT1 OSBPL7 TRABD CHD9 OSBPL6 TRPV5 BCL11B CHRNB3 ACTN2 KCNJ14 DCHS2 AHSG CDC20B WIPF3 FGF13 STARD6 ALMS1 TMEM52 POU3F4 STC2 DNAJC2 CACNA1A RICTOR EML5 HSPBP1 C8orf82 HCN1 ZNF419 GABRA5 PFAS C3 ABCB5 IRS1 PLA2G4E TGM5 WIF1 FTMT COBL VAC14 MGAT5 NR3C2 MARF1 TTN SCN3A CLDN15 BCLAF1 PCDH7 ZNF91 DDI1 EPB41 FHIT MUC19 NRK APC2 GINS4 PRG4 STARD9 UNC13D ADGRG4 INA PPP2R3C ZNF678 GPAT2 IGLON5 HNRNPL SLITRK6 STAT5B DCAF8L1 KRTAP5-3 ZNF41 RFPL4A GMIP DSEL AQP7 UBC ZNF560 AKAP3 DCTPP1 PARP11 PTPRC C1orf216 ANO8 PAPSS1 PI4KA DGKI DOC2A NRXN2 PEX14 ZFHX4 ZHX1 ZNF134 RBBP8NL PTPRJ TLR8 VCAN CPXM2 GOLGA6L10 ANO5 ZNF160 SRCAP ARL8B CSMD1 ERBB4 MDK MED16 TM9SF4 OR2T11 ANP32E SBSN AKNA CPNE7 DEDD RYR1 DEFB104A TRPA1 IQSEC1 KIAA0232 SPEG SDK1 MYH9 FGFR3 ADCY8 RPTOR ARFGEF2 APTX TMEM160 E2F2 EP300 HRH1 CDH2 RHOXF2 ZNF568 SIX5 MLST8 PLXNB3 RWDD3 MICALL2 MYH13 FBRS MPRIP DCAF4L2 COL26A1 HOXA3 DCAF5 CD6 HOXC9 SLC45A1 CIAPIN1 OR8H1 KRAS SYNPO2L DMD TLN1 TRPM2 ZNF70 TFAP4 GTF2H4 PLCB3 ZER1 TEX15 CR2 DNAH14 TCF7L2 NSUN5 BAHCC1 CDX4 SMARCD2 MFAP1 CYP11B1 FAM181B BPIFB4 MED12 SEMA5B PDE1A TBC1D10B FUT3 DDX42 ST6GAL2 CYP26B1 ZNF285 CYLC1 ZNF707 MALRD1 ZNF587 ATP8A1 KIFC2 ADAM33 NAT1 PEG3 PASD1 ZBTB47 OR13A1 OR13C4 N4BP2L2 CACTIN RYR2 NECAB1 APOBEC3F ZNF536 TULP1 TMED9 ATXN3 PZP MAGEC3 URB2 OR2T8 AKT1 SHE MAGI2 KMT2C TRPM7 PLXNA4 CYP2E1 LMNB2 NRP1 MTPAP SP4 JAKMIP3 TYW3 CDKN2A USP12 PITPNB MIER3 MPEG1 NRXN1 SH3RF3 PRODH ADCY10 COL22A1 TGM7 SLC7A9 TMEM91 ITIH5 MAST2 TOPBP1 LAMA4 ZPBP AMZ1 RTL1 CFHR3 ADIPOQ ARHGAP4 C6orf118 CFAP65 HSPG2 CRYGD ITIH2 MXD3 HTT CHST15 SACS NLGN4X TRPM8 PDE1C CDH9 CHTF18 BRF1 GFPT1 MKRN3 E2F1 ETV1 PNLIPRP3

Column: 12885_2019_5479_MOESM6_ESM.xlsx-Sheet2-Unnamed_1
Caption: some mutations that were predicted as functionally important variants by Polyphen2 [21]. Additional file **6**  Table S4. The gain or loss of the mutations that were predicted as functionally important. (XLSX 13 kb)
Genes (61): PCDH17 TBC1D9 CIAPIN1 LRP2 ZNF285 AKT1 CACNA1E PDE1C CHST15 CHD9 DLGAP2 NECAB1 IGLON5 VPS13B PDZD2 MAP2 PTPRJ KIF1A NLGN4X TRPM7 HIVEP2 DNAH1 NUSAP1 SEMA5B DNAH8 MPEG1 DOC2A TOPBP1 ZNF560 TDRD6 CAPN7 DEDD TRPV5 ANTXR2 ATG2A CHTF8 CD177 C1QB SYNE1 DDI1 GMIP PLCB3 IQSEC1 PIK3CA CDH9 RICTOR HAUS6 SH3RF3 FRMD7 AFF2 STAT5B AKAP3 ST6GAL2 PASD1 LRTM2 C8orf82 RANBP3 TLR8 OR2T11 EPB41 IQCH
